Paper: PMC11705819
Gene lists read by software from the paper's tables and supplementary files (Rummagene). Names were converted to human gene symbols, whatever the organism studied; row order is not kept.

Column: MOL2-19-225-s002.xlsx-Table_S10-Table_S10_List_of_genes_used_in_temporal_transcript-mapping_plots
Genes (21): TBK1, ACTR3, PIK3R3, CXCR4, CALR, ACACA, NFKBIB, DDIT3, SQSTM1, CDKN1A, GSK3B, PDK1, SLA, UBE2D3, ACTR2, SLC2A1, TRIB3, RIT1, MAP2K3, HSP90B1, DAPP1

Column: MOL2-19-225-s002.xlsx-Table_S10-Unnamed_2
Genes (22): PIK3R3, CXCR4, TRIB3, HSP90B1, PDK1, CALR, ACACA, CDKN1A, GSK3B, LOC128125814, UBE2D3, ACTR3, DDIT3, NFKBIB, SLC2A1, DAPP1, MAP2K3, SLA, ACTR2, TBK1, SQSTM1, RIT1

Column: MOL2-19-225-s002.xlsx-Table_S10-Unnamed_5
Genes (20): PFKM, NDRG1, ALDOA, ANKRD37, BNIP3, PDK1, FAM162A, GAPDH, P4HA1, LOX, SLC2A1, CA9, P4HA2, ADM, HK2, EGLN3, KCTD1, ENO1, LDHA, VEGFA

Column: MOL2-19-225-s002.xlsx-Table_S10-Unnamed_6
Genes (19): P4HA2, ANKRD37, LOX, CA9, NDRG1, HK2, P4HA1, EGLN3, GAPDH, BNIP3, KCTD1, PDK1, SLC2A1, ADM, FAM162A, ENO1, LDHA, ALDOA, VEGFA

Column: MOL2-19-225-s002.xlsx-Table_S10-Unnamed_9; MOL2-19-225-s002.xlsx-Table_S10-Unnamed_10
Genes (94): HKDC1, NUP93, NUP58, PKM, ENO1, SLC25A13, BPGM, PKLR, NUP42, SLC37A4, MDH1, PCK1, PC, GNPDA2, PPP2R5D, NUP155, G6PC1, ADPGK, NUP153, HK2, GAPDHS, SLC25A12, GPI, RANBP2, NUP160, PGK1, G6PC3, GNPDA1, PPP2R1A, SEC13, G6PC2, MDH2, PGM2L1, PFKFB1, ENO3, TPI1, PFKM, NUP107, NUP35, FBP2, GAPDH, SLC37A1, FBP1, PGAM1, PFKFB2, AAAS, SLC25A1, ALDOA, SEH1L, PPP2CB, TPR, NUP98, PRKACA, GCKR, PGAM2, PFKL, NUP43, PFKFB4, GCK, SLC25A11, ENO2, NUP54, PGP, NUP210, HK1, SLC37A2, ALDOB, NUP205, PGK2, PRKACG, PFKP, GOT2, PPP2CA, NUP188, NUP85, NDC1, PPP2R1B, GOT1, ALDOC, NUP133, SLC25A10, NUP214, PRKACB, POM121, NUP50, PCK2, RAE1, ENO4, PFKFB3, NUP88, HK3, NUP37, NUP62, POM121C
